Paper: PMC8260770 (part 2 of 2)
Source: Rummagene, which extracts columns of genes from supplementary tables. Genes are given as human symbols even where the study used another organism, and not in the table's order.

Column: 41598_2021_93346_MOESM1_ESM.xlsx-Supplementary_Table_S4-Unnamed_17
Caption: Therefore, using the CoDeS3D algorithm26 (Methods), we integrated extensive chromatin interaction (Hi-C; Supplementary Table **S1**)  Supplementary Information
Genes (527): ABCB10, ABCB9, ABCC8, ABI3BP, ABL1, ACHE, ACOT13, ACOXL, ACP7, ACSL1, ADAD1, ADAMTS17, ADARB1, ADCY5, ADCY7, ADGRL2, AFF3, AGAP1, AGMO, AK5, AKAP6, AKTIP, ALDH7A1, ALK, ALLC, ANK1, ANK3, ANKFN1, ANKH, ANKRD55, ANO4, AOC1, AOPEP, AP3S2, APOE, ARAP1, ARHGEF3, ARL15, ARL9, ARNT, ASCC2, ASCL2, ASTN1, ATP2A1, ATP2A3, ATP8A1, ATP8B2, ATXN1, ATXN2, ATXN7L1, AUTS2, BACH2, BCL2, BCL9, BECN1, BEND3, BEST3, BICC1, BLTP1, BMP7, BNIPL, BOP1, BPTF, BRAF, BSND, C17orf58, C1GALT1, C1QTNF6, CABLES2, CACNA2D1, CACNA2D3, CALCOCO2, CAMK1D, CAMK2B, CAMK2G, CAMKK2, CAMSAP2, CAPSL, CARD9, CASR, CCDC102A, CCDC149, CCDC68, CCNQ, CD226, CD69, CDC123, CDH4, CDK18, CDKAL1, CDKN1B, CELF1, CELSR1, CEP68, CFAP77, CHCHD6, CHMP4B, CHUK, CLEC16A, CLEC2D, CLN3, CMIP, CNKSR2, CNTLN, COBLL1, CPA1, CPA6, CPEB3, CPED1, CPQ, CPT1A, CR2, CRB1, CRHR2, CRTAC1, CSMD1, CTBP1, CTSH, CTTNBP2, CUX2, CYTIP, DAAM1, DAG1, DARS1, DCDC2C, DENND2C, DGKB, DGKG, DMGDH, DNAH2, DNER, DOCK4, DSTYK, DTNA, DTNB, DUSP9, EDARADD, EFR3B, EGFLAM, EHD4, EHF, ELFN1, ELL2, ENTREP1, EP300, EPC2, ERBB3, ERI3, ERN1, ESRP1, ETS1, EXOC6, EYA2, EYS, F13B, FAF1, FAM13A, FAM167A, FAM234A, FARSA, FBRSL1, FBXL13, FBXL7, FBXW7, FGF14, FGFRL1, FLI1, FMO4, FNBP1, FOCAD, FREM2, FRY, FSCN3, FSTL4, FSTL5, FTO, FUT2, GAB3, GABRA4, GABRG3, GALNT13, GALNT17, GATA3, GATAD2A, GCK, GCKR, GDAP1L1, GIN1, GIPR, GLIS3, GLP1R, GLP2R, GLRA3, GNG7, GP2, GPR158, GPR35, GPR55, GPSM1, GRB14, GRIK1, GRK3, GRK5, GRM5, GSDMB, HAUS6, HDAC9, HECTD4, HECW1, HIGD1C, HMG20A, HMGA2, HNF1A, HNF4A, HORMAD2, HPCAL1, HPSE2, HSF1, HTT, HUNK, IFIH1, IFT38, IGF2BP2, IGF2BP3, IKZF4, IL13RA1, IL17REL, IL23R, IL2RA, IL2RB, IL36B, IL7R, IMPA2, INS, INSR, INTS8, IRS2, ISCA2, ITGA1, ITGA2, JADE2, JAZF1, JMJD1C, KCNB2, KCNG1, KCNJ11, KCNK16, KCNQ1, KDM2B, KSR2, LAMA1, LHPP, LIMS2, LINGO2, LOC124906010, LOC400499, LPAR3, LPIN2, LPL, LRFN2, LRMDA, LRP12, LRP1B, LRRK2, MACF1, MAEA, MAGEC3, MAGI1, MAGI2, MAGI3, MALRD1, MAP2K5, MAP2K7, MAPK14, MAPK8IP1, MARCHF1, MARK3, MASP1, MBNL1, MCC, MCM6, METTL15, MICAL3, MINDY1, MLX, MNX1, MPHOSPH9, MRPL19, MRPS35, MSH3, MTNR1B, MTSS1, MYO1E, MYT1L, NAA25, NAAA, NAV3, NDUFAF6, NEUROG3, NFAT5, NFATC2, NKD1, NLGN1, NOTCH1, NOTCH2, NOX4, NPHP4, NRXN1, NRXN3, NSG1, NTRK2, NTRK3, NUDT6, NUP210, OASL, OLA1, OSBPL1A, OSBPL3, OSBPL7, OTULINL, P2RX3, PALD1, PALLD, PAM, PATJ, PAX4, PAX5, PBX4, PCGF3, PCNX2, PCSK6, PDE3A, PDE3B, PDHX, PDSS2, PEPD, PEX5L, PGM1, PHACTR2, PI4KA, PIEZO2, PIM3, PITPNC1, PITPNM2, PLCB3, PLEKHA1, PLEKHA7, PNPLA3, POC5, POFUT2, PON2, POU2F1, PPARA, PPARD, PPARG, PPP2R2C, PPP4R3A, PRKAG2, PRKCQ, PRKD2, PRKRIP1, PROX1, PRRX1, PSD3, PSMC2, PSMD6, PTGFRN, PTH1R, PTPN2, PTPN23, PTPN3, PTPRD, PTPRM, PTPRN2, PTPRS, PURG, PXK, QSER1, RAB1A, RAB5B, RAD51B, RAI1, RALY, RAMP2, RASA1, RASGRP1, RBBP8NL, RBL2, RBM19, RBM6, RBMS1, RCCD1, RELN, RGS7, RHOBTB1, RHOU, RMI2, RNF4, RNF6, RNLS, ROBO2, ROR2, RPGRIP1L, RREB1, RSL24D1, RSU1, RTN4RL1, SAMM50, SBNO1, SCD5, SCGN, SCTR, SCYL1, SDHAF4, SENP2, SFI1, SGCD, SGCG, SH2B2, SHQ1, SINHCAF, SIRPG, SKAP2, SLC12A8, SLC16A11, SLC16A13, SLC1A2, SLC22A3, SLC30A8, SLC7A7, SLC9B2, SLCO4C1, SMAD2, SMAD3, SND1, SNX7, SORBS1, SPHKAP, SPPL3, SPRED2, SPTB, SRBD1, SRGAP2, SRR, ST6GAL1, ST6GALNAC3, STAC, STARD9, STK32B, STMND1, STX8, SUGP1, SULT4A1, SUOX, SYK, SYMPK, TAF12, TBC1D4, TCEA2, TCERG1L, TCF12, TCF4, TCF7L2, TCP11L1, TFAP2B, TGFB1, TGFBR3, THADA, TLCD3B, TLE1, TLR1, TMCC1, TMEM132D, TMEM175, TNFAIP6, TNFSF15, TNRC6A, TPCN2, TRHR, TRIM9, TRIOBP, TRMT9B, TSPAN3, TSPAN8, TTC39C, TTLL6, TTLL8, TUB, TXNL4B, TYK2, UBAP2, UBASH3A, UBE2E2, UBE2Z, UBE3C, UHRF1, UMOD, UNC5C, UNC5D, USP3, USP44, USP48, VPS26A, VSNL1, VTA1, WDR7, WFS1, WSB2, WSCD2, XKR6, XYLT1, YKT6, YTHDC2, ZBTB20, ZBTB46, ZBTB49, ZC3H4, ZFAND3, ZHX3, ZIC1, ZMIZ1, ZNF257, ZNF34, ZNF771, ZRANB3, ZSCAN20, ZZEF1

Column: 41598_2021_93346_MOESM1_ESM.xlsx-Supplementary_Table_S10-Unnamed_2
Caption: Therefore, using the CoDeS3D algorithm26 (Methods), we integrated extensive chromatin interaction (Hi-C; Supplementary Table **S1**)  Supplementary Information
Genes (172): ABCF1, ACTN4, ACYP2, ADAMTS12, ADGRG6, ADORA1, AGER, ALDH2, ANKRD26, ANO9, APOM, ARSG, ASCC2, ATF6B, ATP11A, ATP8A2, ATP8B1, BABAM2, BAG6, BLTP1, BTN3A2, BTNL2, C1QTNF6, C4A, C4B, CABP7, CCHCR1, CD226, CDKN1A, CDSN, CENPW, CHD9, CLEC16A, CLEC2B, CLEC2D, CPEB4, CTIF, CTLA4, CTSH, CUL4B, CYP21A2, DDAH2, DLC1, DNM2, DOK6, ELOVL5, EP400, EPHB2, FGF22, FKRP, FLOT1, GABBR1, HBS1L, HFE, HLA-A, HLA-B, HLA-C, HLA-DMA, HLA-DMB, HLA-DOB, HLA-DPA1, HLA-DPB1, HLA-DQA1, HLA-DQA2, HLA-DQB1, HLA-DQB2, HLA-DRA, HLA-DRB1, HLA-DRB5, HLA-F, HLA-G, HRH1, IGF2, IKZF4, INTS2, KANK1, KLHL32, LAMP1, LHFPL2, LIPJ, LPP, LTA4H, LY6G5B, LY6G6C, MACROD2, MICAL3, MICB, MINDY4, MMP25, MPPED1, MSH5, MTA3, MTMR3, MTUS2, MYO1A, NIPSNAP1, NLRP1, NOTCH4, NT5DC3, NUPR1, OR2B8, PAXBP1, PKD2L1, PLPP4, POU5F1, PPP1R11, PPP1R18, PPP1R1A, PPP3CA, PRKD2, PRR5L, PRRT1, PSMB9, PSORS1C1, PSORS1C2, PTEN, PTGFRN, PTPN2, PTPRG, RAB5B, RAC2, RAD52, RASGRP1, RMI2, RNF39, RNF5, RPP21, RPS26, SAMM50, SFTA2, SGF29, SH3KBP1, SIRPB1, SKIC2, SLC1A5, SLC29A1, SLC39A7, SLC4A4, SLC9A7, SLC9A8, SMPD3, STPG2, STRN4, SULT1A2, SUOX, SYN3, SYT10, SYT9, TAGAP, TAP2, TH, THOC5, TMCC3, TMEM116, TMPRSS3, TP53BP1, TRIM31, TRIM40, TTC28, UBAC2, UBE2F, UQCR10, VARS2, VPS39, VPS53, WHR1, WNK1, ZC3H13, ZFP57, ZKSCAN3, ZMAT4, ZSCAN31

Column: 41598_2021_93346_MOESM1_ESM.xlsx-Supplementary_Table_S11-Unnamed_2
Caption: Therefore, using the CoDeS3D algorithm26 (Methods), we integrated extensive chromatin interaction (Hi-C; Supplementary Table **S1**)  Supplementary Information
Genes (96): ACADS, ADAMTS9, ADCY5, AEBP2, ANK1, ARAP1, ATRAID, BCAR1, C12orf43, C2CD4A, CADPS2, CAMK1D, CAMK2B, CCNE2, CDK5RAP1, CDS1, CFDP1, DGKB, EEFSEC, EXOC6B, EXOG, FAH, FARS2, FMN1, FNDC4, FOXO3, FTO, GCKR, GPD1L, GPN1, GRB14, HERC1, HHEX, HMG20A, IGF2BP2, IMMP1L, INTS8, IRS1, JAZF1, KCNAB1, KCNJ11, KLHL42, KRTCAP3, L2HGDH, LINGO1, MAN2A2, MANSC4, NCR3LG1, NDUFAF6, NOTCH2, NRBP1, NUCB2, NUDT3, NUDT5, OSER1, P2RX4, PALM2AKAP2, PCM1, PDE8B, PIERCE2, PLEKHH2, PPARG, PPM1G, PRKACB, PRRC1, PSTPIP1, RAB11FIP1, RAPGEF2, RCCD1, ROBO1, SCN2A, SEC61A2, SHROOM4, SLC38A11, SMURF1, SNX17, SPATA31H1, SPPL3, TCF7L2, THADA, TLCD4, TMEM170A, TNNI2, TP53INP1, TSPAN3, TSPAN8, TTN, UBE2E2, UNC45A, UQCC1, VPS13C, VPS33B, WFS1, ZEB1, ZFAND6, ZNF407

Column: 41598_2021_93346_MOESM1_ESM.xlsx-Supplementary_Table_S12-Unnamed_4
Caption: Therefore, using the CoDeS3D algorithm26 (Methods), we integrated extensive chromatin interaction (Hi-C; Supplementary Table **S1**)  Supplementary Information
Genes (10): AFG3L2, PLCG2, PRKACB, RAPGEF2, ROBO1, SCD, TANC1, TCF7L2, VSTM4, ZEB1

Column: 41598_2021_93346_MOESM1_ESM.xlsx-Supplementary_Table_S13-Unnamed_2
Caption: Therefore, using the CoDeS3D algorithm26 (Methods), we integrated extensive chromatin interaction (Hi-C; Supplementary Table **S1**)  Supplementary Information
Genes (136): ABCF1, ABO, ADK, AFG2A, AGER, AGPAT1, ALDH1A2, ALDH2, ANKFN1, ANKH, ANKRD44, ANKS1A, ANO9, APOM, ARHGAP24, ATG16L1, ATP2A1, ATP8A2, ATXN2L, BAG6, BCAR1, BLTP1, BTN3A1, BTNL2, C4A, C4B, CAMKV, CARD9, CCHCR1, CDHR4, CDSN, CENPW, CEP128, CFDP1, CHRNB1, CPEB4, CTIF, CYP21A2, DDAH2, DGKB, DIPK1A, DPH6, ENTR1, EYA2, FAM13A, FAM149B1, FARS2, FKBP5, FMNL2, GMPPB, GPC5, GPSM1, GRB14, IFT80, IGF2BP2, IL27, INKA1, INPP5E, JAKMIP1, JAZF1, KIF13A, KLC1, LAT, LHFPL2, LIX1, MAGI3, MAPK10, MAPK13, MAPK14, MAPT, MERTK, METTL15, MICA, MICB, MSH3, MST1, MST1R, MTUS1, NEBL, NFATC2IP, NLRP1, NOTCH4, NPIPB7, NPIPB8, NTM, NUPR1, PBX3, PDHX, PKHD1L1, PLEKHH2, PMPCA, POP5, POU5F1, PRRT1, PSD3, PSORS1C1, PSORS1C2, PTGFRN, RAB27A, RABEP2, RASGRP1, RBM6, RBPMS, RMI2, RNF123, RNF5, SAMM50, SBK1, SEC16A, SFTA2, SGF29, SH2B1, SKIC2, SLC26A8, SLC4A4, SPNS1, SULT1A1, SULT1A2, SURF1, SUSD6, TAP2, TH, TMEM116, TMEM170A, TUFM, UBA7, UBE2F, USP48, VARS2, WDR6, WWOX, XKR6, ZEB1, ZKSCAN4, ZNF438, ZNF740

Column: 41598_2021_93346_MOESM1_ESM.xlsx-Supplementary_Table_S14-Unnamed_1
Caption: Therefore, using the CoDeS3D algorithm26 (Methods), we integrated extensive chromatin interaction (Hi-C; Supplementary Table **S1**)  Supplementary Information
Genes (50): ABCF1, ADK, AGPAT1, ALDH1A2, APOM, ATP2A1, BCAR1, C4A, CARD9, CDHR4, CDSN, CFDP1, CPEB4, CYP21A2, DDAH2, DPH6, ENTR1, FAM13A, FARS2, IFT80, IGF2BP2, JAZF1, KIF13A, MAPK10, MAPK13, MAPK14, MAPT, MICB, MSH3, MST1R, NFATC2IP, NOTCH4, PBX3, PMPCA, POU5F1, PRRT1, PSORS1C1, PSORS1C2, RABEP2, RASGRP1, RNF123, RNF5, SAMM50, SFTA2, SH2B1, SPNS1, SULT1A1, TUFM, UBA7, USP48

Column: 41598_2021_93346_MOESM1_ESM.xlsx-Supplementary_Table_S15-Unnamed_4
Caption: Therefore, using the CoDeS3D algorithm26 (Methods), we integrated extensive chromatin interaction (Hi-C; Supplementary Table **S1**)  Supplementary Information
Genes (137): ABCF1, ABO, ADK, AFG2A, AGER, AGPAT1, ALDH1A2, ALDH2, ANKFN1, ANKH, ANKRD44, ANKS1A, ANO9, APOM, ARHGAP24, ATG16L1, ATP2A1, ATP8A2, ATXN2L, BAG6, BCAR1, BLTP1, BTN3A1, BTNL2, C4A, C4B, CAMKV, CARD9, CCHCR1, CDHR4, CDSN, CENPW, CEP128, CFDP1, CHRNB1, CPEB4, CTIF, CYP21A2, DDAH2, DGKB, DIPK1A, DPH6, ENTR1, EYA2, FAM13A, FAM149B1, FARS2, FKBP5, FMNL2, GMPPB, GPC5, GPSM1, GRB14, IFT80, IGF2BP2, IL27, INKA1, INPP5E, JAKMIP1, JAZF1, KIF13A, KLC1, LAT, LHFPL2, LIX1, MAGI3, MAPK10, MAPK13, MAPK14, MAPT, MERTK, METTL15, MICA, MICB, MSH3, MST1, MST1R, MTUS1, NEBL, NFATC2IP, NLRP1, NOTCH4, NPIPB7, NPIPB8, NTM, NUPR1, PBX3, PDHX, PKHD1L1, PLEKHH2, PMPCA, POP5, POU5F1, PRRT1, PSD3, PSORS1C1, PSORS1C2, PTGFRN, RAB27A, RABEP2, RASGRP1, RBM6, RBPMS, RMI2, RNF123, RNF5, RO60, SAMM50, SBK1, SEC16A, SFTA2, SGF29, SH2B1, SKIC2, SLC26A8, SLC4A4, SPNS1, SULT1A1, SULT1A2, SURF1, SUSD6, TAP2, TH, TMEM116, TMEM170A, TUFM, UBA7, UBE2F, USP48, VARS2, WDR6, WWOX, XKR6, ZEB1, ZKSCAN4, ZNF438, ZNF740

Column: 41598_2021_93346_MOESM1_ESM.xlsx-Supplementary_Table_S16-Supplementary_Table_S16_Druggable_targets_for_the_pleiotropic_genes_from_the_Drug_Gene_Interaction_Database_DGIdb; 41598_2021_93346_MOESM1_ESM.xlsx-Supplementary_Table_S16-Unnamed_1; 41598_2021_93346_MOESM1_ESM.xlsx-Supplementary_Table_S16-Unnamed_3
Caption: Therefore, using the CoDeS3D algorithm26 (Methods), we integrated extensive chromatin interaction (Hi-C; Supplementary Table **S1**)  Supplementary Information
Genes (25): ADK, ALDH1A2, ALDH2, BAG6, CCHCR1, CHRNB1, CYP21A2, FKBP5, KLC1, MAPK10, MAPK13, MAPK14, MAPT, MERTK, MICA, MSH3, MST1, POU5F1, PSORS1C2, SULT1A1, SULT1A2, TAP2, TH, WWOX, ZEB1
